Source: Rummagene, which extracts columns of genes from supplementary tables. Genes are given as human symbols even where the study used another organism, and not in the table's order.

Genes (73): MERTK IL18 ADAMTS13 CTSL BOC LEP CTRC TNFRSF13B CXCL1 IKBKG SLAMF7 CD4 SELPLG KITLG MARCO IL16 PARP1 CA5A CD84 HAO1 PRSS27 LPL PTX3 ACE2 IDUA FABP2 SOD2 REN MMP7 ADM CCL3 XCL1 THPO FGF21 CCL17 SRC NPPB ITGB1BP2 HAVCR1 SPON2 TNFRSF10A AGRP STK4 CEACAM8 IL27 IL36R IL17D THBS2 PGF CD40LG ANGPT1 TGM2 MMP12 PAPPA TF SERPINA12 IL1RN VSIG2 HMOX1 PRELP DCN IL4R TNFRSF11A AMBP TEK TNFRSF10B SORT1 IL6 PRSS8 PDCD1LG2 VEGFD GLO1 DECR1
Column: 43032_2023_1445_MOESM1_ESM.docx-0-Abbreviation

Paper: PMC11090924
